Paper: PMC5702380
Gene lists read by software from the paper's tables and supplementary files (Rummagene). Names were converted to human gene symbols, whatever the organism studied; row order is not kept.

Column: 439_2017_1842_MOESM8_ESM.xlsx-Sheet1-Unnamed_3
Caption: Supplementary material 8 (XLSX 67 kb)
Genes (5): C6orf15, ZBTB38, SLIT3, CDK6, CCHCR1

Column: 439_2017_Article_1842.nxml--Gene
Caption: polygenic risk score based on the weighted allele sums of all 658 SNPs (Table **2**)  Multivariable linear model including 14 single SNPs, 6 CH SNP pairs and the weighted allele sum of 658 SNPs previously reported to be associated with height as independent variablesTPTEOR4Q3LOC727924MYO9BTMTC1ZNF621CDK6CHCHD7GPR126HMGA2ZBTB38PSORS1C1UQCC1GRM4DMRT2/SMARCA2SLIT3LOC101927497PSORS1C3/HLA-CGRM4/HMGA1
Genes (14): OR4Q3, CDK6, UQCC1, PSORS1C1, MYO9B, ZNF621, TMTC1, TPTE, ZBTB38, HMGA2, SLIT3, CHCHD7, GRM4, ADGRG6

Column: 439_2017_1842_MOESM4_ESM.xlsx-Online_Resource_4-Unnamed_8
Caption: Supplementary material 4 (XLSX 42 kb)
Genes (14): ADGRG6, PXYLP1, ZBTB38, TCF19, MUC22, CCHCR1, MYO9B, CDK6, SLIT3, C6orf15, PSORS1C1, SPSB4, HLA-C, SMIM29

Column: 439_2017_1842_MOESM4_ESM.xlsx-Online_Resource_4-Unnamed_21
Caption: Supplementary material 4 (XLSX 42 kb)
Genes (8): HLA-C, PSORS1C1, PSG1, TCF19, ZBTB38, SLIT3, ILRUN, PLVAP

Column: 439_2017_1842_MOESM2_ESM.xlsx-Online_Resource_2-Unnamed_13
Caption: Supplementary material 2 (XLSX 11 kb)
Genes (8): MYO9B, ZBTB38, UQCC1, TPTE, ADGRG6, HMGA2, CDK6, PSORS1C1
